Paper: PMC10028258
Source: Rummagene, which extracts columns of genes from supplementary tables. Genes are given as human symbols even where the study used another organism, and not in the table's order.

Column: Table_1.xlsx-Sheet1-gene
Caption: that temozolomide at the 50 μM concentration had no effect on U251 proliferation ( **Supplementary Material 3**)  Click here for additional data file
Genes (18): SULF1, TFAP2A, ARG2, GPX7, YAP1, FABP7, DACH1, AHR, SRGN, TGFA, PPARGC1A, ABCA1, NEFL, PRDM1, GAP43, TP73, CD53, MGMT
